Paper: PMC3398275
Gene lists read by software from the paper's tables and supplementary files (Rummagene). Names were converted to human gene symbols, whatever the organism studied; row order is not kept.

Column: 1472-6882-12-5-S1.XLS-Table_S1-Gene_Symbol
Caption: U-937 cells were treated with Tan IIA at 3 μg/mL and cultured for **1**  Additional file 1Table S1. List of primers for RT-qPCR. Table S2. List of significantly regulated genes after Tan IIA treatment in U-973 cells. Table S3. List of differentially expressed genes (> 1.5-fold changes) identified from Affymetrix GeneChip experiments that are involved in apoptosis, NF-κB signaling cascade and cell proliferation pathways. Table S4. List of correlations between expression profiles of each gene across the five cell lines and the cell lines' Tan IIA sensitivities to Tan IIA's treatment  Click here for file
Genes (30): AKT1 BCL2 BCL2A1 BCL6 BIRC5 BNIP3L C5AR1 CASP3 CCL2 CD38 CRTAM CXCL8 GPNMB HELLS HMOX1 HSP90B1 HSPA1A HTR2B IKBKE IL18 MYC NLRP12 PDCD11 PRKCZ PROK2 SERPINB2 SPHK1 TNF TNFSF4 VEGFB

Column: 1472-6882-12-5-S1.XLS-Table_S2-Gene_Symbol; 1472-6882-12-5-S1.XLS-Table_S4-Gene_Symbol
Genes (223): AGPAT5 ALDH1A1 ALDH2 ANK2 ANKRD12 ANKRD22 ANKRD44 ANXA1 ARGLU1 ARHGEF3 ARRB1 ARRDC3 ART3 ASPNAT ATF3 ATF7IP ATM ATOSA ATP2B1 BCCIP BCL2A1 BCL6 BCLAF3 BLNK BLTP3B BMP8B BNIP3L C5AR1 CAB39L CACNA1E CALHM2 CAMK2D CATSPER3 CBLB CCDC18 CCDC186 CCL2 CCND2 CCNDBP1 CCNG2 CCT6B CD38 CDK6 CDKN2B CEACAM6 CEP68 CHD2 CILP2 CLCN2 CLCN5 CLIC4 COL9A3 CPEB4 CREBRF CRTAM CTH CTSS CXCL8 CYCS DCLRE1C DDIT3 DDIT4 DHX36 DISP1 DNAJC10 DRAM1 EGR1 EIF4G1 EIF5B ELOVL3 EMC1 ENTPD1 EOLA1 FAM13A FCAR FGFBP3 FJX1 FKBP1B FOXRED2 FRYL FSD1L FTH1 FYB1 GABARAPL1 GAL GINS4 GLT8D1 GNAL GNL3L GOSR2 GPNMB GPR107 GPR34 GPR84 H2BC21 HCK HINT3 HMOX1 HNRNPLL HPDL HTR2B IFIT3 IFT57 IGFBP6 IKBIP INSIG1 IPCEF1 IRGM ITGB1BP2 IVNS1ABP JMJD1C KANK4 KDM7A KLHL24 KLHL6 LRRC49 LY96 MAFB MAP3K2 MAP3K8 MATR3 MAVS MBD5 METTL16 MMP1 MPPE1 MRTO4 MS4A4A MUC19 MYBBP1A NAA15 NEXN NFE2L3 NIPA1 NIPSNAP3B NLRC4 NNT NQO1 NTRK3 OGA OPTN PALLD PARP14 PITPNC1 PLIN2 PODXL2 POLR1G POLR3G POU2F2 PPIC PPP1R16B PRRC2C PSAT1 PTBP3 PTEN QPCTL RAB11FIP4 RAB8B RBM25 RGS2 RIGI RIT1 RNASE4 RNASE6 RPS15 RRP15 SDF2L1 SEC62 SEMA3G SERPINB2 SESN2 SGK1 SIRPB1 SKIL SLAMF8 SLC12A5 SLC12A6 SLC16A1 SLC16A10 SLC1A3 SLC46A1 SMARCC1 SMIM14 SOS2 SPART SRGN SRR ST8SIA4 SV2B SVIP SYNCRIP TACC1 TAP2 TMEM182 TMEM52B TMT1A TNFSF4 TNNT1 TNS1 TOB1 TRIM26 TSC22D3 TTC3 TUFT1 TXNIP UBALD2 UGGT2 UPP1 VWA5A WDR33 WDR4 WT1 XRN1 YPEL5 ZC3H12C ZEB1 ZFP28 ZFX ZIC2 ZNF304 ZNF426 ZNF780A ZNF91

Column: 1472-6882-12-5-S1.XLS-Table_S3-Gene_Symbol
Genes (60): AKT1 ANG APBB2 BCL2 BCL2A1 BCL6 BFAR BIRC5 BNIP3L C5AR1 CASP3 CCL2 CD38 CDKN1A COL18A1 CRTAM CXCL8 CXXC5 DAP DHCR24 FOSL1 FOXO3 GLO1 HELLS HMOX1 HSP90B1 HSPA1A HTR2B IFI16 IKBKE IL18 LRP5 MAP3K7 MAPK1 MYC MYO18A NLRP12 NOD2 PDCD11 PMAIP1 PMP22 PPM1A PRKCZ PROK2 PSEN1 RELB RHOC SERPINB2 SGMS1 SOCS2 SPHK1 STK17B TNF TNFAIP8 TNFRSF1B TNFSF4 TRAF6 TRAIP TRIP6 VEGFB
